Paper: PMC9646906
Source: Rummagene, which extracts columns of genes from supplementary tables. Genes are given as human symbols even where the study used another organism, and not in the table's order.

Column: 42003_2022_Article_4092.nxml--Gene_name; 42003_2022_Article_4092.nxml--Human_embryonic_transcriptome_data; 42003_2022_Article_4092.nxml--Unnamed_5; 42003_2022_Article_4092.nxml--Coding_and_non-coding_genes
Caption: all coding genes to be differentially expressed when compared to healthy bladder tissue (Table **5**)  log2-fold change of genes in the LD blocks of the most significant GWAS markers of bladder cancer cell types and muscle-invasive urothelial cancer over bladder control tissueLPHN2EFNA1SLC50A1DPM3KRTCAP2ISL1TRIM29SYT1PAWRGOSR2HMGB1P47ISL1-DTLINC01974LINC01716
Genes (10): PAWR, ISL1, SYT1, SLC50A1, EFNA1, KRTCAP2, ADGRL2, GOSR2, DPM3, TRIM29
